Paper: PMC6471577
Source: Rummagene, which extracts columns of genes from supplementary tables. Genes are given as human symbols even where the study used another organism, and not in the table's order.

Column: ijms-20-01510.nxml--Gene_Symbol
Caption: (AF), 8 SE, one alternative last exon (AL) and mutually exclusive exons (MXE) events (**Table 4**)  Statistically significant AS events identified by Suppa (p-value < 0.05) and intersected with rMATs (adjusted p-value < 0.05)TFPIWARSPSG6C1QTNF1S100A13EVI5PSME2ADGRG6SIN3BSCELPSAP
Genes (20): TESPA1, ASTE1, ITK, ARMS2, THEMIS, LTB, IL7R, PINLYP, ZAP70, PTPRN, SIRPG, NCOR2, FNDC4, BCL11B, TCHHL1, B3GALT5, BTNL9, SLC38A5, LCK, ADAM2

Column: ijms-20-01510.nxml--Gene
Genes (11): PSME2, C1QTNF1, S100A13, EVI5, ADGRG6, SIN3B, PSAP, WARS1, PSG6, TFPI, SCEL
